Paper: PMC5390261
Gene lists read by software from the paper's tables and supplementary files (Rummagene). Names were converted to human gene symbols, whatever the organism studied; row order is not kept.

Column: srep46312.nxml--Gene_Name
Caption: 2.5. Up regulated xenograft tumor proteins and their proposed cancer-related classifications are listed in **Table 7**  Up regulated proteins in HEY Oct4A KD tumor xenograftsCellular metabolismPYGBGOT2IDH2ATP5OCellular growthCKBPCBP2 hCG_2017557TOMM34ApoptosisHSPH1HNRNPH3COMTTumour suppressionHBBKRBA2TPM1Oxidative stress responseDNAJB11HBA1KPNA3CytoskeletalTPM2Calcium homeostasisATP2A2Prognosticator of survivalHPDrug resistanceTPI1Iron transportAngiogenesisCancer stem cellsmRNA regulationCellular adhesionProtein synthesisImmune responseCellular migration/motility
Genes (11): ALB ECHS1 EFHD2 GLO1 H4C2 PLEC RSU1 SEC63 TUBB2A WARS1 YWHAE

Column: srep46312.nxml--Category
Genes (19): ATP2A2 ATP5PO CKB COMT DNAJB11 GOT2 HBA1 HBB HNRNPH3 HP HSPH1 IDH2 KPNA3 KRABD2 PYGB TOMM34 TPI1 TPM1 TPM2
